Paper: PMC3880782
Gene lists read by software from the paper's tables and supplementary files (Rummagene). Names were converted to human gene symbols, whatever the organism studied; row order is not kept.

Column: v1.xml-Table_1-Targetgene
Genes (11): SIRT6, CROT, NPC1, HADHB, HMGCR, MRPS25, PRKAA1, ABCA1, CS, IRS2, CPT1A
